Paper: PMC6028139
Source: Rummagene, which extracts columns of genes from supplementary tables. Genes are given as human symbols even where the study used another organism, and not in the table's order.

Column: pone.0199987.s002.docx-0-Transcription_factor
Caption: related transcription factors CEBPB, TCF7L2, STAT3, SPI1, GATA2, CREB1 and MEF2C (Table 1 and **S2 Table**)  Proxy SNPs located in the binding sites of obesity related transcription factors.(DOCX)  Click here for additional data file
Genes (7): TCF7L2, STAT3, GATA2, CREB1, SPI1, CEBPB, MEF2C

Column: pone.0199987.s003.docx-0-Nearest_Gene
Caption: 100, and twelve GWAS lead SNPs were in the range of 60–100 (S1 and **S3**)  Eleven GWAS lead SNPs with 3DSNP score more than 100.(DOCX)  Click here for additional data file
Genes (11): NADK, PACS1, HERC4, FAIM2, SCARB2, FHIT, GIPR, MTCH2, KAT8, NUCKS1, KCNQ1

Column: pone.0199987.s005.docx-0-Node_1
Caption: SH2B1, KCNJ11, SEC16B, SLC30A8, BCDIN3D, BTRC, CDKAL1, FOXO3, GNPDA2, IGF2BP2, KCTD15, MTCH2 and RIT2 (**S5 Table**)  Hub genes in obesity associated genes and their interactions.(DOCX)  Click here for additional data file
Genes (21): TCF7L2, RIT2, SEC16B, SLC30A8, FTO, MTCH2, SH2B1, FOXO3, KCTD15, BTRC, KCNJ11, CREB1, MC4R, PPARG, TMEM18, IGF2BP2, BCDIN3D, GNPDA2, BCL2, CDKAL1, IRS1
